Paper: PMC9714537
Gene lists read by software from the paper's tables and supplementary files (Rummagene). Names were converted to human gene symbols, whatever the organism studied; row order is not kept.

Column: fimmu-13-1061592.nxml--Gene; fimmu-13-1061592.pdf-2-Gene
Caption: hsa_circ_0000729. In addition, 9 (75%) of 12 differentially expressed circRNAs consist of exons ( **Table 2**)  A total of 12 significantly differentially expressed peripheral blood circRNAs associated with aneurysm wall enhancement in UIAPGAP3MTF2DOCK1FAM98ATAF15DHDDSMELKDDX1SPI1GAS8C1orf101RPA3-AS1
Genes (12): MTF2 DHDDS DDX1 TSLIG3A PGAP3 MELK CATSPERE SPI1 TAF15 DRC4 UMAD1 DOCK1

Column: Table_4.xlsx-Sheet1-Unnamed_2
Caption: construct the protein-protein interaction network by the STRING online tool ( Figure 6A and **Supplementary Table 4**)  Click here for additional data file
Genes (97): AFF1 PAX5 RAB5B ZFHX3 MAP3K5 SDC2 SOS1 MYLK FYN REST PLK3 LIMD1 PRKACB DLL4 ARHGEF2 EGLN1 TCF7 HMOX1 FGF1 SMAD2 RASSF1 ACVR2B ESR1 FOXO4 FBXW11 INHBA PTGER2 SOS2 CCNT1 CRKL RXRB BMP8A MECOM RASA2 RUNX1 TPR ERG PPP1R12A MYLK2 LAT AXIN2 MAP2K4 PRKAA2 CCND2 CREBBP NCOA1 SIX4 ATM PTK2 FLI1 COL9A1 ELK4 RUNX1T1 PDGFRB IL1A PAK3 FOXO1 CAV2 BNIP3 TMPRSS2 KITLG IL12A YWHAB PLA2G2D RAB5C PARD6B PIK3R3 ETV6 NKD1 PTGER3 IL6ST IGF1 BCL2 RASGRF2 THBS1 THBD ZEB1 CCNG2 VCAM1 PPP1R12B MLH1 SIX1 BMP6 TAF15 INHBB KLF4 KMT2A HIF1A WWC1 LIF STK4 PCGF2 EFNA5 EPAS1 ETS2 YAP1 FZD4

Column: Table_6.xlsx-top_10_hub_genes-Supplementary_Table_6_The_top_ten_hub_genes_in_the_hsa_circRNA_0007990_ceRNA_network_were_associated_with_inflammation_by_searching_the_previous_studies
Caption: the hsa_circRNA_0007990 ceRNA network were associated with inflammation by searching the previous studies ( **Supplementary Table 6**)  Click here for additional data file
Genes (10): PDGFRB CREBBP ESR1 SMAD2 KLF4 PTK2 FOXO1 ATM IGF1 HIF1A

Column: Table_3.xlsx-Sheet1-Unnamed_2
Caption: target mRNAs of these five microRNAs by both TargetScan and miRDB databases simultaneously ( **Supplementary Table 3**)  Click here for additional data file
Genes (927): TCF7 ERI1 NR1H2 CAPRIN1 GDE1 INHBA EPHA3 CAV2 ORAI2 CLEC7A TNPO1 ANKRD13C NAA15 SNX8 POLN THAP2 RBM7 HSF5 PTGER2 ALG10B RASGEF1A BHLHE22 LONRF1 UBE2D2 TSHR PARP16 ETNK1 IKBKE USP24 CREBBP PHF2 TNFSF15 POLR3B C17orf100 GADL1 NACC1 CYB5R4 ZDBF2 KRTAP4-12 ZNF521 ESR1 SLC20A2 ZNF133 BRK1 REP15 DOCK9 HDAC8 B4GALT4 KLHL20 CELSR2 FTH1 LZIC TRIB2 SLX4IP TTN CLIP2 RBPJ AP1G1 YRDC MAP3K1 RNF38 CD302 FAM151B ADCYAP1R1 TBX5 NAB1 RAB5C ZBTB26 TM9SF2 SRGN PRKACB ZNF282 MAP3K15 SRCIN1 ACTL8 CPSF6 ZXDC TAOK1 NUBPL MINK1 KIAA0319 MEGF9 AXIN2 ZNF347 ZDHHC23 PAFAH1B1 GMPR SCN1A FAM117B RNF170 NR2E1 OGFRL1 ASB6 CCDC93 OTUD6B CYP4A11 STX2 IL6ST NEDD9 KDM2A TWF1 NIPA2 CPOX TMEM41A EPB41L1 MICAL3 RNLS RIMKLA ATXN2L VPS26A LZTS3 NRP1 AKIRIN2 CBX5 ZNF432 REEP4 TRIP11 WDR17 TMPRSS2 ZFP28 PIGA TSGA10 IL12A GRID2 TMX1 COPB1 LMBR1L NBEAL2 CBFA2T3 SCN2A FER STRBP SCRN1 SRSF1 MBNL1 POU2F1 PREX2 EHF ABCF1 GTF2A1 SYNCRIP PIK3C2A PPTC7 FURIN TAB3 SCYL3 ZDHHC2 PAPOLA BLOC1S5 DGKQ OBI1 B4GALNT2 ARL4C LRRTM4 ELAVL4 SPTLC2 FRYL PDGFRB SAR1A IGDCC3 SIX4 BICD2 OAZ2 SOX7 EPN2 ZEB2 DYRK1A HADHB ZIC1 SENP6 CSGALNACT2 IRF2 MEOX2 LSM14B MYO6 ZCCHC3 PHC3 MACIR TMEM248 PANX2 NUFIP2 FAM216A ENPP2 CNPY1 PTK2 ANKFY1 EPAS1 HMOX1 ZNHIT6 LMO7 DLAT XYLT1 KCNA1 DUSP16 SMG1 SEC24D CREBL2 ZBTB41 ZNF587B CLVS1 COPS8 ETV6 ST8SIA4 VMA21 MAVS RBM11 PROM2 KMT2A IL16 MBOAT2 ARRDC3 PURB TMEM179B CXCL14 BAAT GATA4 ASAP1 KIF15 ABHD4 PPP1R12B FARP1 KDM5B LOXL4 MDH1 ACOT1 ARHGEF19 GALNT7 ELAPOR1 THBS1 STRN3 SLC17A2 RORA TRIOBP RPS16 IGF1 RNF213 AP3M1 NYAP2 RNF19A GTF3C4 TAFA1 DDRGK1 LY75-CD302 TNFAIP3 JMY MSANTD2 PROX1 KIAA1143 ISCA2 RFX2 DCTN4 DSG4 ZBTB4 IL36RN TRPV3 PLAG1 ATXN1 GRM5 WDR41 ASXL2 RAB9A ENC1 PLAGL1 CPEB3 LRRC1 KIF13B LIMD1 MLH1 SGTB TMCC3 RAB21 ADD3 DNAJC5G A1CF BAZ1A TRMT6 EFNA5 PTBP3 TMCC2 DEPDC5 DIRAS2 RBM22 KDM3B TIAL1 PKHD1L1 C1orf21 TXNDC12 DCAF13 MIER3 ANKRD50 CYP1B1 UMPS ZNRF3 ATOH8 LRRC8C PANK2 PITPNC1 CNR1 MECOM SLC31A1 MAK16 KLHL15 NFIB CREBRF METTL8 CDC27 SUCLA2 STAM2 DHRS4 ST6GALNAC4 TMEM217 THY1 SF3A2 ZNF780A PGR TMEM150A GPHN NAP1L1 TRABD2B NLRX1 HIF1A CYB5R5 RBBP8 AFF1 GDI1 FOXO1 AKAP12 CDH4 ACKR4 MAGI3 PPT2 ST8SIA2 ZNF611 BEND3 ENY2 PRDM6 YES1 SDCBP2 C2orf68 TAF15 CCNG2 MAPRE1 WDR44 CCND2 SH3BP4 IVD TMEM209 SIX3 ZEB1 FADS1 THBD IPO5 BNIP3 UHMK1 FBXL3 RBMS3 EZH2 STRADA DR1 CLDN8 CEBPG PHLDA1 BCL9L SH3BGRL2 CDC42BPB GAS2L1 HNRNPAB TENM4 CAMK4 CAMKK2 CNOT7 KCTD16 HBS1L RCOR1 STARD13 ZNF197 PPP2R5C TCF12 NAP1L3 CELF2 SMCHD1 OPA3 TLE3 IGSF5 SLC35A2 BRWD3 DENND4C BCLAF1 APPBP2 SLMAP TTC28 DIP2C SVEP1 UBE2D1 INO80D DRC8 COL23A1 IL1A ARPP21 NR2C2 ZMYM2 YAP1 TRIM2 BRWD1 PNISR PEX11B VAT1L KCNQ3 CNKSR2 PNN ZNF710 TES ARHGEF2 SOS2 EME1 RHO ESYT2 KIF5B RFK SYNJ2BP GDAP2 DIXDC1 HSD17B11 BTG3 SDC2 HLTF RUNX1T1 SAP130 CEP350 VGLL4 SMIM17 TRPM4 SRSF2 ZNF268 SH2D6 IST1 YWHAB IFIT5 SUMF2 GGCX ATXN1L SC5D MDGA1 PLEKHG7 ELOVL1 ZBTB47 HMBOX1 INHBB FGF1 PCDH17 DAAM2 ITM2C AMD1 TRIM33 TMEM151B MYB NPAS3 HINT3 COL19A1 FZD4 KIF1B EGR3 JPH4 ROBO2 TTC7B ATP6V1A FLI1 AEBP2 CRISPLD2 CHMP7 TBC1D30 ANKS1A KLF9 F3 PGGT1B TMEM183A QRICH1 CEACAM19 PIGK NAA30 PAX5 TRHDE SRGAP1 CYFIP2 CRH MSANTD3-TMEFF1 TMED2 REST TRIM59 PARD3B XPO7 PTGFRN CASP2 YPEL5 CRKL SLC12A6 CCDC88A RAB5B FSD1L MYLK GPR65 UBTD2 PLK3 ZNF776 SOCS5 EFTUD2 NAA50 TMEM164 SPOPL ZFP36L1 CNOT6L MNT PRKG1 RAB6B ZBTB44 MRPL35 PEAK1 TMEFF1 KLF4 PATZ1 DICER1 UBE2Z SMAD2 TC2N VAPB TMX4 CDH9 OGFOD1 PLEKHA6 TRPC4 CNN3 QDPR FAM168B TXNDC16 LTBP2 TNRC18 GABRB3 ACVR2B BNC2 CCDC47 C14orf119 CD164 FBXL2 ZNF114 AIDA DGKH STX16 ZNF195 ARRDC4 SFMBT2 THEMIS PPP6R3 SCN3A GBP3 HS3ST5 MYLK2 FIS1 TFCP2L1 UBE3B KCNJ2 SLC25A21 GAN NR3C1 SHROOM1 SIK3 VCAM1 RXRB ELK4 CLCC1 EGFL6 USP34 TOR1AIP2 TBPL1 FMNL3 ACSL6 UBQLN3 PXDC1 SARM1 UBE3A STC1 DOCK3 MAFB PAK3 SHE GCLC CIMIP2B SH3TC2 NEK7 NEDD4 XRN1 LSMEM1 ZFP62 PCGF2 NUDT7 SOS1 RTP1 AK3 EGLN1 SLC1A3 CTDSPL ARHGAP24 DPY19L3 IGF2BP2 ASAP2 SPOCK1 TMBIM6 FCHSD2 HK1 ATP8A2 CADM2 IRF2BP2 HSF2 ST8SIA1 CNTNAP3B COL9A1 SDR42E1 PPM1A AMMECR1 HMGXB4 MTPN GFRA4 ZBTB33 ASIC1 PDIA6 SSR3 GLIS3 TSTD2 CEP85L DCUN1D1 SEC61A1 KLF8 ZMAT2 SIM2 STK38L DOCK8 FBXO11 NACC2 STK4 PHF19 ZNF324B LETM1 MECP2 TMEM234 UBE2G1 FBXL5 SEMA3A SLC38A2 FYCO1 MDM4 TEX2 IFFO2 TPR BAHD1 ABCG2 TMEM170B PDE7B SV2C FAM13C SOCS7 HOXC13 PPP2R3A ZCCHC2 ZNRF2 FOXO4 MGRN1 MRPL14 CTSC TBX15 NR3C2 TMEM64 ANGPTL7 RUNX1 RAB3C SIAH1 SLC5A3 KITLG DDHD1 KCTD20 SGSM3 ADAM12 TIMP2 PARD6B CLN5 NPC2 XYLT2 SRGAP3 CRIM1 STXBP1 ZNF704 ANO6 SH3PXD2A ATP8A1 EIF5 ZNF367 MANEAL HSPH1 BMP6 RAP2B HMGCS1 DYRK1B MTF2 CDCP1 PLA2R1 FKBP1A ACACA PIK3R3 ARID1B ADH1B CDH2 DORIP1 DTNA LRRC15 DOCK4 SLC45A4 PTPRB DCAKD TRAPPC6B SMAP2 EPHA7 KLHL4 KCTD7 EXPH5 ERC2 TMEM200B IFT74 RAB10 ELL2 CMBL BCL3 SLC35D3 HLA-DOA TLL2 DHX40 ZFHX3 BCL2 CEP68 MAFG NOC3L RASGRF2 DMWD BMP8A TSPAN13 ATM WHAMM PDE8B ATP2A2 MSI2 MMP15 ZNF280C SCCPDH FOXN3 TBCD EPPIN-WFDC6 MDH2 MAP2K4 PTGES3 CCNL2 RAB27B DEDD2 SPRY3 STAP1 CDK19 PLA2G2D ZNF217 MPP3 ZNF708 RFX3 IKZF2 SORD CCNT1 LRP10 HECW2 QTMAN TBL1XR1 TMEM70 PSD3 SLC41A1 RALGAPA1 M1AP ZNF275 ZBTB46 BBX LSM10 NDN EMC3 OLFML2B ERAP1 TFEC SNRPB NUP50 SLC25A44 NEBL RNF4 LAT CHRM2 MAPK4 STOM SEC16A RASA2 GPATCH11 TMEM33 IGHMBP2 GRWD1 HCFC2 KRR1 MPZL1 TNRC6B PHLPP2 CACTIN ALPK3 RPAIN MCC SUCO HEATR5A CSMD1 MAP7D1 ENPP5 FBXW11 CAP2 PAPPA ADIPOR2 RASSF1 BRCA1 CLMN PPP4R2 SLC23A1 USP45 SUB1 FOXH1 SLC25A36 NRIP3 NKD1 ZCCHC24 ADAT2 DAZAP2 ZBTB20 ATXN7L1 NOP9 ETS2 CCDC43 SLC25A26 FRS2 SEMA3C ZNF827 GET1 WASL CCDC71L WWC1 CRACD ZNF23 CCDC59 SLC6A6 EMP2 NFAT5 PTGER3 SERBP1 NCOA1 ZNF845 CAMK1D FAM3C UBP1 ADAMTS9 PRUNE2 PRPF38B AGFG1 SMAP1 CALHM3 WDR36 SPECC1L KPNA6 AFTPH ATP10A RAI14 PTP4A3 AKAP10 SERPINB6 NCALD MMAA CYTH3 PDE4D ARL2BP MAP3K5 RNF145 TMC8 ARPP19 TMEM167B FBXO42 AMELY ZIC5 ZDHHC21 RCSD1 TIMCC KCNH7 C1QTNF8 SORBS2 SON TAGAP TMEM198 KCMF1 CDV3 PPARA DLL4 LIF SLC17A6 LPP ERG SFPQ SIX1 FOXL2 ACOT2 PPP1R12A TRAPPC8 GIGYF1 DESI2 SOX6 GCFC2 TAF4 ZC3H12C CNTNAP3 RABGAP1 KLRF1 TPPP3 FYN PRKAA2 ESCO1 NAMPT PRKRA

Column: Table_5.xlsx-rank-Unnamed_1
Caption: growth factor receptor beta (PDGFRB), protein tyrosine kinase 2 (PTK2) ( Figure 6B and **Supplementary Table 5**)  Click here for additional data file
Genes (93): REST PIK3R3 CCND2 HIF1A STK4 RUNX1 SDC2 MECOM DLL4 ZFHX3 PDGFRB WWC1 RAB5B TMPRSS2 BNIP3 SIX1 CCNG2 ETV6 THBS1 INHBA PARD6B ESR1 COL9A1 IGF1 KLF4 VCAM1 ATM EFNA5 SOS2 RXRB MAP3K5 LIF SOS1 PAK3 FOXO1 CAV2 THBD FYN PCGF2 BMP8A CRKL AXIN2 CCNT1 NKD1 AFF1 MYLK2 ARHGEF2 PPP1R12A YAP1 TAF15 CREBBP PAX5 PLK3 TPR PRKACB RUNX1T1 ELK4 ERG LIMD1 KMT2A SMAD2 FZD4 FGF1 RASSF1 MYLK MLH1 IL1A IL6ST MAP2K4 RASGRF2 ACVR2B PRKAA2 PPP1R12B IL12A FOXO4 RAB5C RASA2 FLI1 BCL2 ETS2 YWHAB LAT EPAS1 BMP6 NCOA1 PTK2 FBXW11 HMOX1 INHBB TCF7 KITLG ZEB1 EGLN1
